Paper: PMC8748285
Source: Rummagene, which extracts columns of genes from supplementary tables. Genes are given as human symbols even where the study used another organism, and not in the table's order.

Column: v1.xml-Table_1-A
Genes (6): EWSR1, HOXD13, HSF1, MYC, POU5F1, SOX2
